Paper: PMC12639125
Source: Rummagene, which extracts columns of genes from supplementary tables. Genes are given as human symbols even where the study used another organism, and not in the table's order.

Column: 41598_2025_Article_25240.nxml-Table_1-Primary_antibody
Genes (8): CDKN2A, SIRT1, TP53, RUNX2, MAP1LC3A, COX4I1, PINK1, IBSP
